Paper: PMC8807826
Gene lists read by software from the paper's tables and supplementary files (Rummagene). Names were converted to human gene symbols, whatever the organism studied; row order is not kept.

Column: 41398_2022_Article_1802.nxml--Gene
Caption: We selected the top 100 CpGs (Table **2**)  Best-ranked CpGs for the exposure intervention and therapyHTR3AMNX1-AS1ARFGAP3DTWD2HACE1FKSG29ODF1JADE1RNPEPL1SPRY2C1DPSPHPPP1CBNDE1PARM1DLG1CCDC149POMPMPZL1LPP
Genes (18): ARFGAP3, C1D, CCDC149, DLG1, DTWD2, HACE1, HTR3A, JADE1, LPP, MPZL1, NDE1, ODF1, PARM1, POMP, PPP1CB, PSPH, RNPEPL1, SPRY2

Column: 41398_2022_1802_MOESM2_ESM.xlsx-Sheet1-Gene
Caption: had found to be altered during exposure in a previous study [22] (Supplementary Table **1**)  Supplementary Table 1
Genes (138): ACP6, ADIPOR1, ADORA3, AGRP, AGTRAP, AKR1B1, ANO7, ARF5, ATP6V0B, ATP6V0E1, BAD, BCL2L1, BID, BNIP2, BST1, BTNL3, C5orf15, CA1, CACNG6, CBX3, CCDC124, CEBPA, CENPQ, CILP2, CKAP2, CLC, CLTA, CLTB, CMTM3, COLQ, COPE, CPT2, CST3, CTSZ, DDI1, DDIT4, DDRGK1, DNAJB2, DUSP22, E2F2, EIF2A, EIF4E2, EPGN, ETFA, FBXO7, FEZ1, FMNL3, FUCA1, GAPDH, GFOD1, GJA5, GLO1, GMPR, GNA15, GNPTAB, GOLGA7, GTF2E2, HMBOX1, HOXD10, IDO1, IER3, IFI30, ISG15, ITM2C, LDB2, LGI1, LRP3, MAD1L1, MAP4K3, MFNG, MGST1, MIIP, MLX, MOCS1, MS4A3, MSRB3, MTX1, NECAP2, NKIRAS2, NOP56, NUBP1, NUDT16L1, NUDT3, NUP210, NUP214, NUP37, OLIG2, OR10G7, OR4X1, OSM, PARD6A, PARL, POLE, POPDC3, PPP1CA, PPP2R5A, PPP2R5C, PRF1, PRKAG1, PRSS33, PSMB5, PSMC1, PSMD4, PYCARD, RAB32, RABAC1, RFXANK, RILPL2, RREB1, S100A6, S100A8, S100PBP, SEC13, SERTAD1, SLC25A3, SLC37A3, SNCA, SNRPB2, SPCS1, SPINT2, SPON1, SSU72, STRADB, STX11, SYF2, TCFL5, TMOD1, TMPRSS11F, TPST2, TUBA1A, TWF2, TXN, UBE3C, VTA1, XPO4, ZBTB16, ZNF16, ZNF771

Column: 41398_2022_1802_MOESM1_ESM.docx-2-Gene
Caption: Fourty-two patients (males n = 15, females n = **2**)  Supplementary Material
Genes (9): ACP6, ATP6V0E1, BST1, GMPR, LDB2, MAD1L1, MGST1, RFXANK, UBE3C

Column: 41398_2022_1802_MOESM1_ESM.docx-3-Nearest_Gene
Caption: Fourty-two patients (males n = 15, females n = **2**)  Supplementary Material
Genes (6): CMYA5, IRS2, MAX, NABP2, NOP58, SLC6A12
